Paper: PMC10661812
Source: Rummagene, which extracts columns of genes from supplementary tables. Genes are given as human symbols even where the study used another organism, and not in the table's order.

Column: 10571_2023_Article_1417.nxml--Gene
Caption: brain transcriptome showed the deregulation of genes involved in neuronal differentiation (Olmos-Serrano et al. **2**)  Genes implicated in DS neuronal phenotypic featuresAPPBACE2DSCR1DYRK1AERBB3EVI2AFABP7GFAPMYRFNRIP1OPALINPLD1RTKNTAGLN2TMEM63AVIM
Genes (16): DYRK1A, TAGLN2, FABP7, MYRF, TMEM63A, ERBB3, BACE2, OPALIN, RTKN, APP, PLD1, GFAP, EVI2A, NRIP1, RCAN1, VIM
